Source: Rummagene, which extracts columns of genes from supplementary tables. Genes are given as human symbols even where the study used another organism, and not in the table's order.

Genes (8): YWHAZ, IL10, IL18, MIF, IL15, IL4, IL13, UBC
Column: 1471-2172-6-5.nxml--Gene_name
Caption: set at 900 nM for every primer. The primer pairs are shown in Table **I**  Primer sequences used for Cyproquant assays Table shows position of amplification product within cDNA sequence (upper line) and within genomic sequence (lower line). GenBank accession numbers are indicatedIL-1βIL-4IL-10IL-12p40IL-13IL-15IL-18IFN-γMIFTGF-β1TNF-αβ2-MGUBCYWHAZ

Paper: PMC555737
